Gene lists read by software from the paper's tables and supplementary files (Rummagene). Names were converted to human gene symbols, whatever the organism studied; row order is not kept.

Genes (43): ACKR3, ADCY6, AHCTF1, AP1S3, AQP11, ATP6V1D, CCND2, CLEC4C, CTBP1, CXCR1, CYB5R4, DAD1, DYNLL1, ELOVL7, EXO1, FCGR2C, INPP5D, KRTAP10-4, MBOAT2, MEAF6, MED24, MMP7, MOS, NME4, NPFF, PDHX, PELI1, PIAS3, PNMT, PPP5C, PRIM1, SCAMP2, SLC30A9, SLC35D1, SMYD2, SPHK1, TAF3, TARBP2, TCF3, THBS3, TRAM1, TSEN54, WNT5B
Column: ACEL-22-e13792-s009.xlsx-Negative_spleen_NZO_only-overlapping_genes
Caption: transcription start site (TSS) (Table S9, FDR = 0.05 and |logFC| > 1, Tables **S10**)  Table S10  Click here for additional data file

Genes (6): FOS, FOSL2, JDP2, JUNB, JUND, NFE2L2
Column: ACEL-22-e13792-s019.xlsx-Human_Old-TFs; ACEL-22-e13792-s019.xlsx-Human_Young-TFs; ACEL-22-e13792-s015.xlsx-Number_of_TFs-TF
Caption: IL7R (Lawlor et al., 2021), and were enriched in pro‐inflammatory pathways/modules (Figure 3h, Table **S16**)  Table S16  Click here for additional data file

Genes (6): ATF4, CEBPA, E2F4, HLF, SPI1, TFEB
Column: ACEL-22-e13792-s026.xlsx-Human_PBMC_combined_opening-Transcription_factor
Caption: age, six were also enriched in opening peaks from human PBMCs (Figure 3c, Table **S12**)  Table S12  Click here for additional data file

Genes (32): BHLHE41, CENPB, CREB1, CREB3, EGR4, ELF3, ESR1, FEV, GLI2, GMEB2, HINFP, MYBL1, MZF1, NHLH1, NR2C2, NRF1, PAX5, REL, REST, SCRT2, SNAI2, SP4, SPIB, TCF7L2, THAP1, YY1, YY2, ZBTB33, ZBTB7A, ZEB1, ZNF143, ZNF263
Column: ACEL-22-e13792-s026.xlsx-Human_PBMC_combined_closing-Transcription_factor
Caption: age, six were also enriched in opening peaks from human PBMCs (Figure 3c, Table **S12**)  Table S12  Click here for additional data file

Paper: PMC10086525
